Paper: PMC11720344
Gene lists read by software from the paper's tables and supplementary files (Rummagene). Names were converted to human gene symbols, whatever the organism studied; row order is not kept.

Column: 12885_2024_13415_MOESM1_ESM.xlsx-Sheet_1-Table_S1_Correlations_between_genes_in_the_ELOVLs_family; 12885_2024_13415_MOESM1_ESM.xlsx-Sheet_2-Table_S2_Correlations_test_between_genes_in_the_ELOVLs_family
Genes (7): ELOVL1, ELOVL2, ELOVL3, ELOVL4, ELOVL5, ELOVL6, ELOVL7
